Paper: PMC8994405
Gene lists read by software from the paper's tables and supplementary files (Rummagene). Names were converted to human gene symbols, whatever the organism studied; row order is not kept.

Column: 13148_2022_1269_MOESM1_ESM.docx-1-Gene; 13148_2022_1269_MOESM1_ESM.docx-2-Gene; 13148_2022_Article_1269.nxml--Gene
Caption: Youths aged 8–**1**  Additional file 1. Supplemental Methods, Tables, and Figures
Genes (14): BMI1, CLHC1, CLIP1, CORIN, DCLRE1A, ENTPD1, HS3ST4, INPP4B, OR10Q1, RPTOR, SH3PXD2A, SLC35F2, SLC8A3, STXBP3

Column: 13148_2022_1269_MOESM1_ESM.docx-3-Gene
Caption: Youths aged 8–**1**  Additional file 1. Supplemental Methods, Tables, and Figures
Genes (28): BMI1, BTN2A1, CDHR5, CLHC1, CLIP1, CORIN, CTBS, CUX1, DCLRE1A, ENTPD1, FGF14, HIVEP3, HS3ST4, INPP4B, LPP, NTN1, OR10Q1, RPS27A, RPTOR, SH3PXD2A, SLC35F2, SLC8A3, SNX14, SRSF5, STXBP3, TBC1D16, TRIM39, WDR12
